Paper: PMC8513069
Source: Rummagene, which extracts columns of genes from supplementary tables. Genes are given as human symbols even where the study used another organism, and not in the table's order.

Column: molecules-26-05904.nxml--Target
Caption: C. maackii flower against cancer. The descriptions of 20 signaling pathways are displayed in **Table 4**  The degree value of S–T–B networksS1PR1S1PR3PTPN6CNR1HMGCRPTPN1PTPRFCDC25BPTGFRADORA2BPTGER2PHLPP1
Genes (12): AKT1, CYP17A1, ESR1, ESR2, FABP3, IL1B, NR1H3, PPARA, PPARG, PRKCA, PRKCE, VEGFA

Column: molecules-26-05904.nxml--Target_1
Genes (12): ADORA2B, CDC25B, CNR1, HMGCR, PHLPP1, PTGER2, PTGFR, PTPN1, PTPN6, PTPRF, S1PR1, S1PR3
